Gene lists read by software from the paper's tables and supplementary files (Rummagene). Names were converted to human gene symbols, whatever the organism studied; row order is not kept.

Genes (5): ATP8A2, ST6GALNAC4, INSM1, MAPK8IP1, MAPK8IP2
Column: dddt-13-079.nxml--FIGO_stage
Caption: Characteristics of all patients included in the meta-analysisIB2IIAIIBIB1IBIIIBIVIA1I B

Paper: PMC6304076
